Source: Rummagene, which extracts columns of genes from supplementary tables. Genes are given as human symbols even where the study used another organism, and not in the table's order.

Genes (106): ABCB11, ACHE, ADORA1, ADORA2A, ADORA3, ADRA1A, ADRA2A, ADRA2B, ADRA2C, ADRB1, ADRB2, ADRB3, AGTR1, AR, ATM, ATR, AVPR1A, AVPR2, BDKRB1, BDKRB2, CACNA1B, CACNA1C, CCKAR, CCKBR, CHRM1, CHRM2, CHRM3, CHRM4, CHRM5, CHRNA4, CNR1, CRHR1, CRHR2, DPP4, DRD1, DRD2, DRD3, DRD4, DRD5, EDNRA, EDNRB, EGFR, ERBB2, ESR1, ESR2, F2, GABBR1, GABRA1, GCGR, GHSR, GIPR, GRIN1, HCAR2, HRH1, HRH2, HRH3, HTR1A, HTR1B, HTR2A, HTR2B, HTR2C, HTR3A, KCNH2, KCNJ11, KCNQ1, KDR, MAOA, MAOB, MC3R, MC4R, MLNR, NPY1R, NPY2R, NR1H2, NR1H3, NR1I2, NR3C1, NTSR1, OPRD1, OPRK1, OPRM1, PDE3A, PDE4D, PDE6B, PGR, PPARA, PPARD, PPARG, PTGER1, PTGER2, PTGER3, PTGER4, PTGS1, PTGS2, SCN2A, SCN5A, SLC18A2, SLC29A1, SLC6A2, SLC6A3, SLC6A4, TACR1, TACR2, TBXA2R, THRA, THRB
Column: mmc12.xlsx-SI_table11_MeSH_analysis-gene

Paper: PMC7379147
